Paper: PMC12319619
Source: Rummagene, which extracts columns of genes from supplementary tables. Genes are given as human symbols even where the study used another organism, and not in the table's order.

Column: acr-09-24-246-supplementary.pdf-0-Gene
Genes (27): COQ8B, COQ2, ITGA3, COL4A3, LAMA5, DGKE, COL4A4, EMP2, CD2AP, ANLN, ITGB4, APOL1, LAMB2, CUBN, FN1, KANK2, ARHGDIA, FAT1, COQ6, ALG1, FAN1, ACTN4, ARHGAP24, COL4A5, CLCN5, CRB2, INF2

Column: acr-09-24-246-supplementary.pdf-0-Gene_1
Genes (27): NUP133, WDR73, SCARB2, SMARCAL1, PLCG2, NUP205, NPHS1, OCRL, PLCE1, MYO1E, NUP160, PDSS2, NUP85, PODXL, PAX2, TTC21B, LMX1B, NUP107, MAGI2, TRPC6, PTPRO, MYH9, SGPL1, NUP93, NPHS2, PMM2, TBC1D8B
